Source: Rummagene, which extracts columns of genes from supplementary tables. Genes are given as human symbols even where the study used another organism, and not in the table's order.

Genes (25): PDHX, SLC23A2, LIPT2, DLST, FDX1, ATP7B, COX7B, PIH1D2, SLC31A1, SLC6A3, SLC25A5, NDUFB1, LIAS, ATP7A, NDUFB2, NDUFA2, CCS, MITD1, CP, DLD, NDUFA1, SLC22A5, LIPT1, ATOX1, DLAT
Column: 41420_2022_1164_MOESM2_ESM.docx-0-Gene_symbol
Caption: of 25 CRGs for analysis based on the cuproptosis pathway and Genecard database (Table S**1**)  Gene symbol list

Paper: PMC9395517
